Paper: PMC4116173
Source: Rummagene, which extracts columns of genes from supplementary tables. Genes are given as human symbols even where the study used another organism, and not in the table's order.

Column: pone.0103219.s001.doc-0-Supplemental_Table_1_Genes_differentially_regulated_greater_than_2_fold_in_natural_killer_NK_cells_by_HCV-core_protein_9; pone.0103219.s001.doc-0-Supplemental_Table_1_Genes_differentially_regulated_greater_than_2_fold_in_natural_killer_NK_cells_by_HCV-core_protein_10; pone.0103219.s001.doc-0-Supplemental_Table_1_Genes_differentially_regulated_greater_than_2_fold_in_natural_killer_NK_cells_by_HCV-core_protein_11
Caption: **Table S1**  Provides a complete list of the 121 genes differentially expressed (with a p-value less that 0.05 and greater than 2 fold change) in response to HCV-core stimulation. (DOC)  Click here for additional data file
Genes (91): S100A9, SST, TF, ERICH6B, LHFPL3, CFAP74, GIPC2, SMPX, CTLA4, CNTNAP4, IDO2, CYP2E1, TSC1, GTSF1L, LUC7L3, STK32B, C2orf78, OR10AG1, CCDC83, CADM2, GABRG1, NXPE1, MAGI2, CC2D2A, TAF4B, DRC11, C8B, GRIN2A, GCNT3, KCNA1, LRRC2, RPP30, AK9, IFNA16, OR51L1, PSORS1C1, PKIG, NLGN4Y, ATP2B2, RPH3A, KIF27, HOXD9, PURG, ZNF599, ANK2, BCLAF3, CAVIN2, PAX9, REG4, KCNK2, ITPRID1, CNN3, PDE4D, SNRPC, C2orf72, AQP4, CD200R1, DIPK1A, C1orf141, MAGEB18, GADL1, ATXN3L, MALRD1, LRRC17, LRIG3, RNF215, MELTF, AMOTL1, OR4S2, SCN8A, AS3MT, CYP3A4, GABRA1, TRPA1, OR5J2, TAS2R50, CHD6, LGI2, DCAF8L1, OR6C2, TP63, PEG10, PNPLA1, CABS1, CNTLN, LMBR1, ICA1L, PRTFDC1, INPP4B, TAS2R19, KCNB2
